Paper: PMC8714908
Gene lists read by software from the paper's tables and supplementary files (Rummagene). Names were converted to human gene symbols, whatever the organism studied; row order is not kept.

Column: fmolb-08-743376.nxml--Coregulators
Caption: Methyltransferases (KMTs) and demethylases (KDMs) are important regulators of histone methylation and gene transcription (**Table 1**)  An overview of coregulators that modulate AR activityHistone methylationCARM-1PRMT-1PRMT-5G9aNSD1LSD1JARID1BJHDM2AJMJD2CJMJD2BPHF8Histone acetylationSRC1-3Tip60p300CBPP/CAFSIRT1HBO1HDAC1HDAC2HDAC7
Genes (14): EP300, HDAC1, HDAC2, HDAC7, KAT2B, KAT7, KDM1A, KDM3A, KDM4B, KDM4C, KDM5B, NSD1, PHF8, SIRT1
